Paper: PMC5762365 (part 8 of 13)
Gene lists read by software from the paper's tables and supplementary files (Rummagene). Names were converted to human gene symbols, whatever the organism studied; row order is not kept.

Column: oncotarget-08-111866-s003.xlsx-hepp_roliferation-ID
Caption: (cancer over primary) which are involved in cancer and invasiveness and reverses these differences (**Supplementary Table 6**)
Genes (639): ABCB7, ABLIM1, ACD, ACIN1, ACSL5, ACTB, ACTN4, ADAM17, ADAM9, AFAP1, AFF1, AGA, AGT, AHSA1, AKAP12, AKIRIN2, AKR1B10, AKR1C3, AKT1S1, ALCAM, ALDH1L1, ALDOA, ALKBH3, ANXA2, ANXA6, APAF1, APC, APEX1, APP, ARHGEF2, ARID1A, ARID4B, ARNT, ARRDC3, ASAH1, ASCC3, ASNS, ATAD2, ATF2, ATF3, ATF5, ATG5, ATM, AURKA, AURKB, AXIN1, AXL, BAD, BAG1, BAIAP2L1, BAX, BCAR1, BCAR3, BCCIP, BCL10, BCL2L1, BCL6, BCR, BIRC5, BMI1, BMP4, BMPR1A, BMPR2, BTG2, C1GALT1, C1QBP, CACYBP, CARD10, CASP2, CASP3, CAT, CBL, CBX1, CCDC6, CCDC88A, CCN1, CCNA2, CCNB1, CCND1, CCND3, CCNL2, CD151, CD320, CD59, CDC37, CDC42, CDCA2, CDCA4, CDCA5, CDCA8, CDH1, CDK2, CDK5, CDK6, CDKN1A, CDKN1B, CDT1, CEACAM1, CEBPB, CEBPD, CEMIP2, CENPB, CES2, CHEK2, CHKA, CIRBP, CKS1B, CLCN3, CLIP1, CLU, CLYBL, CMC2, CMIP, COL18A1, COL1A1, COPS4, COPS5, COPS6, COPS8, CREG1, CRKL, CSE1L, CSF1, CSNK1D, CSNK1E, CSNK1G3, CSNK2B, CTNNBIP1, CTSB, CTSD, CTTN, CUL4A, CUL5, CWC27, CX3CL1, DDB2, DDX17, DGKD, DIDO1, DLG5, DLGAP5, DMTF1, DNMT3B, DPEP1, DPP4, DROSHA, DUSP1, DUSP6, DVL1, DVL3, DYNC1H1, E2F1, E2F3, EED, EEF1A1, EEF1B2, EEF2K, EFNA1, EGFR, EGR1, EHMT2, EIF2AK1, EIF3E, EIF3F, EIF4B, EIF4EBP1, EIF5, EIF5A, ELAVL1, ELF3, ELK4, ELOVL7, EMILIN2, ENC1, EP300, EPHA2, EPS15, EPS8, ERAL1, ERBB2, ERBB3, ERBIN, ERRFI1, EZR, FASN, FBXO2, FBXW7, FDFT1, FDXR, FEN1, FGFR1, FGFR3, FGFR4, FGFRL1, FHL2, FKBP5, FLNA, FNTA, FOSL1, FOXA1, FOXO1, FOXP1, FOXQ1, FSTL3, FTH1, FUS, FUT8, FXN, FYN, FZR1, G6PD, GAB1, GAB2, GADD45A, GADD45GIP1, GALNT2, GAPDH, GGT1, GIT1, GLS, GMNN, GNAQ, GNAS, GNL3, GOLPH3, GPC1, GPER1, GPX1, GRB2, GRB7, GSK3B, GTPBP4, HAT1, HDAC1, HDAC5, HDGF, HES1, HES6, HGS, HIF1A, HIPK2, HK2, HMGA1, HMGA2, HMGB1, HMGCR, HNRNPA1, HNRNPA2B1, HNRNPK, HPN, HSP90AA1, HSPA5, HUWE1, ID1, ID3, IDE, IDH2, IDS, IER3, IFNAR1, IGBP1, IGF1R, IGF2, IGF2R, IGFBP2, IGFBP4, IL32, IL6R, IL6ST, ILKAP, IMMT, ING1, INO80B, INPP5D, INPP5F, INSR, IPO7, IQGAP1, IQGAP2, ITCH, ITGA2, ITGA6, ITGAV, ITGB1, ITGB4, ITGB5, JAG1, JAK1, JUN, JUNB, JUP, KCTD5, KDM1A, KDM2B, KDM3B, KDM5A, KIDINS220, KIF2C, KIN, KITLG, KLF10, KLF6, KMT2A, KMT2D, KMT2E, KRAS, KRT10, KRT8, LAMA5, LAMB2, LAS1L, LATS1, LDHA, LGALS3, LIG1, LIMK1, LRIG1, LRP1, LRP6, MACROH2A1, MAD1L1, MADD, MAGED1, MAGI1, MAP2K3, MAP2K7, MAP3K11, MAP4K4, MAPK1, MAPK12, MAPK3, MAPK6, MAPK8, MAPRE1, MBD2, MCM2, MCM7, MDK, MDM2, MED28, MET, MFN2, MGAT5, MGMT, MICU1, MINDY3, MIPEP, MLH1, MLLT3, MMP14, MRAS, MSH3, MT2A, MTA2, MTOR, MTUS1, MXI1, MYBBP1A, MYC, MYH14, NAA10, NAA38, NAB2, NASP, NCAPG, NCOA1, NCOA3, NCOR1, NCOR2, NDRG1, NDRG2, NDUFAF2, NDUFAF4, NEDD9, NEK2, NEO1, NF1, NFKB1, NFKBIA, NFKBIB, NHERF1, NKX3-1, NME1, NOTCH2, NPM1, NQO1, NR2F6, NRIP1, NSD2, NUB1, NUBP1, NUCB2, NUCLEOLIN, NUMA1, OAS3, ODC1, OGA, OGFR, OGT, OSBP2, OSGIN1, PA2G4, PACSIN2, PAK4, PARP1, PBK, PCK2, PCNA, PDCD10, PDCD4, PDIA3, PEAK1, PEBP1, PELP1, PFKFB3, PFKP, PFN1, PGRMC1, PHB1, PHF6, PHIP, PHLPP1, PHLPP2, PIAS3, PIK3CA, PIK3CB, PIK3R1, PIM1, PIM2, PIN1, PIP4K2A, PKM, PLCG1, PLD1, PLK1, PLXNB1, PML, PNPT1, POLK, POR, PPARD, PPIF, PPP1R12A, PPP2R1A, PRDM2, PRDX2, PRKAR1A, PRKCA, PRKD3, PRMT5, PRP4K, PSEN1, PSMA4, PSMC2, PSMD4, PTCH1, PTMA, PTP4A3, PTPN1, PTPN6, PTPRF, PTPRG, PTPRU, PTTG1, PXN, RABL6, RAC1, RAD21, RAD51, RALA, RAN, RAP1GAP, RAPGEF2, RASSF1, RASSF3, RBBP6, RBCK1, RBL1, RBL2, RBM5, REST, RFC3, RGL2, RHOA, RHOB, RHOBTB2, RHOC, RICTOR, RIGI, RIPK1, RMI1, RNF126, RNF14, RNF144A, RNF2, RNF5, RPS14, RPS6KA1, RPTOR, RRM1, RRM2, RTKN, S100A10, S100A4, S100A6, SBDS, SCARB1, SCD, SEC61G, SEL1L, SEMA6B, SENP1, SEPTIN9, SERPINE1, SERPINF1, SETDB1, SFN, SGK1, SHC1, SIRT1, SIRT2, SIRT7, SKI, SKP2, SLC12A4, SLC16A1, SLC19A1, SLC25A42, SLC26A2, SLC2A1, SLC39A6, SLC3A2, SLC43A1, SLC7A5, SMAD1, SMAD3, SMAD4, SMAD5, SMAD7, SMARCB1, SMARCE1, SMC1A, SMOX, SNIP1, SNRK, SOX4, SP1, SP110, SPARC, SPHK2, SPTAN1, SRC, SRM, SRSF1, SRSF2, SRSF5, SS18, STAG2, STAT1, STAT2, STAT3, STAT5B, STK11, STK38, STK38L, STK4, STUB1, SUFU, SUMO2, SUMO3, SUV39H1, SUZ12, TAB3, TADA3, TAF7, TAGLN2, TARDBP, TBX3, TCF12, TCF3, TCF7L2, TCP1, TERF1, TES, TFRC, TGFBR1, TGFBR2, TGFBR3, TGM2, THBS1, TIMP2, TMSB10, TNFAIP8, TNFRSF10A, TNFRSF10B, TNFRSF1A, TNKS2, TNS2, TNS4, TOP3A, TOPBP1, TPX2, TRA2A, TRIB3, TRIM28, TRIM35, TRPM7, TSC1, TSPYL2, TTLL4, TUBB, TUSC2, TXN, TYMS, UBA6, UBE2C, UBE2D3, UBE2I, UBE2J2, UGCG, USP12, UXT, VMP1, VPS28, WDR12, WDR48, WRN, WWTR1, XBP1, XRCC5, XRCC6, YAP1, YBX1, YEATS4, ZFAND3, ZMIZ1, ZMIZ2, ZNF282, ZNF451

Column: oncotarget-08-111866-s003.xlsx-hepp_roliferation-Genes_in_dataset
Caption: (cancer over primary) which are involved in cancer and invasiveness and reverses these differences (**Supplementary Table 6**)
Genes (638): ABCB7, ABLIM1, ACD, ACIN1, ACSL5, ACTB, ACTN4, ADAM17, ADAM9, AFAP1, AFF1, AGA, AGT, AHSA1, AKAP12, AKIRIN2, AKR1B10, AKR1C3, AKT1S1, ALCAM, ALDH1L1, ALDOA, ALKBH3, ANXA2, ANXA6, APAF1, APC, APEX1, APP, ARHGEF2, ARID1A, ARID4B, ARNT, ARRDC3, ASAH1, ASCC3, ASNS, ATAD2, ATF2, ATF3, ATF5, ATG5, ATM, AURKA, AURKB, AXIN1, AXL, BAD, BAG1, BAIAP2L1, BAX, BCAR1, BCAR3, BCCIP, BCL10, BCL2L1, BCL6, BCR, BIRC5, BMI1, BMP4, BMPR1A, BMPR2, BTG2, C1GALT1, C1QBP, CACYBP, CARD10, CASP2, CASP3, CAT, CBL, CBX1, CCDC6, CCDC88A, CCN1, CCNA2, CCNB1, CCND1, CCND3, CCNL2, CD151, CD320, CD59, CDC37, CDC42, CDCA2, CDCA4, CDCA5, CDCA8, CDH1, CDK2, CDK5, CDK6, CDKN1A, CDKN1B, CDT1, CEACAM1, CEBPB, CEBPD, CEMIP2, CENPB, CES2, CHEK2, CHKA, CIRBP, CKS1B, CLCN3, CLIP1, CLU, CLYBL, CMC2, CMIP, COL18A1, COL1A1, COPS4, COPS5, COPS6, COPS8, CREG1, CRKL, CSE1L, CSF1, CSNK1D, CSNK1E, CSNK1G3, CSNK2B, CTNNBIP1, CTSB, CTSD, CTTN, CUL4A, CUL5, CWC27, CX3CL1, DDB2, DDX17, DGKD, DIDO1, DLG5, DLGAP5, DMTF1, DNMT3B, DPEP1, DPP4, DROSHA, DUSP1, DUSP6, DVL1, DVL3, DYNC1H1, E2F1, E2F3, EED, EEF1A1, EEF1B2, EEF2K, EFNA1, EGFR, EGR1, EHMT2, EIF2AK1, EIF3E, EIF3F, EIF4B, EIF4EBP1, EIF5, EIF5A, ELAVL1, ELF3, ELK4, ELOVL7, EMILIN2, ENC1, EP300, EPHA2, EPS15, EPS8, ERAL1, ERBB2, ERBB3, ERBIN, ERRFI1, EZR, FASN, FBXO2, FBXW7, FDFT1, FDXR, FEN1, FGFR1, FGFR3, FGFR4, FGFRL1, FHL2, FKBP5, FLNA, FNTA, FOSL1, FOXA1, FOXO1, FOXP1, FOXQ1, FSTL3, FTH1, FUS, FUT8, FXN, FYN, FZR1, G6PD, GAB1, GAB2, GADD45A, GADD45GIP1, GALNT2, GAPDH, GGT1, GIT1, GLS, GMNN, GNAQ, GNAS, GNL3, GOLPH3, GPC1, GPER1, GPX1, GRB2, GRB7, GSK3B, GTPBP4, HAT1, HDAC1, HDAC5, HDGF, HES1, HES6, HGS, HIF1A, HIPK2, HK2, HMGA1, HMGA2, HMGB1, HMGCR, HNRNPA1, HNRNPA2B1, HNRNPK, HPN, HSP90AA1, HSPA5, HUWE1, ID1, ID3, IDE, IDH2, IDS, IER3, IFNAR1, IGBP1, IGF1R, IGF2, IGF2R, IGFBP2, IGFBP4, IL32, IL6R, IL6ST, ILKAP, IMMT, ING1, INO80B, INPP5D, INPP5F, INSR, IPO7, IQGAP1, IQGAP2, ITCH, ITGA2, ITGA6, ITGAV, ITGB1, ITGB4, ITGB5, JAG1, JAK1, JUN, JUNB, JUP, KCTD5, KDM1A, KDM2B, KDM3B, KDM5A, KIDINS220, KIF2C, KIN, KITLG, KLF10, KLF6, KMT2A, KMT2D, KMT2E, KRAS, KRT10, KRT8, LAMA5, LAMB2, LAS1L, LATS1, LDHA, LGALS3, LIG1, LIMK1, LRIG1, LRP1, LRP6, MACROH2A1, MAD1L1, MADD, MAGED1, MAGI1, MAP2K3, MAP2K7, MAP3K11, MAP4K4, MAPK1, MAPK12, MAPK3, MAPK6, MAPK8, MAPRE1, MBD2, MCM2, MCM7, MDK, MDM2, MED28, MET, MFN2, MGAT5, MGMT, MICU1, MINDY3, MIPEP, MLH1, MLLT3, MMP14, MRAS, MSH3, MT2A, MTA2, MTOR, MTUS1, MXI1, MYBBP1A, MYC, MYH14, NAA10, NAA38, NAB2, NASP, NCAPG, NCOA1, NCOA3, NCOR1, NCOR2, NDRG1, NDRG2, NDUFAF2, NDUFAF4, NEDD9, NEK2, NEO1, NF1, NFKB1, NFKBIA, NFKBIB, NHERF1, NKX3-1, NME1, NOTCH2, NPM1, NQO1, NR2F6, NRIP1, NSD2, NUB1, NUBP1, NUCB2, NUCLEOLIN, NUMA1, OAS3, ODC1, OGA, OGFR, OGT, OSBP2, OSGIN1, PA2G4, PACSIN2, PAK4, PARP1, PBK, PCK2, PCNA, PDCD10, PDCD4, PDIA3, PEAK1, PEBP1, PELP1, PFKFB3, PFKP, PFN1, PGRMC1, PHB1, PHF6, PHIP, PHLPP1, PHLPP2, PIAS3, PIK3CA, PIK3CB, PIK3R1, PIM1, PIM2, PIN1, PIP4K2A, PKM, PLCG1, PLD1, PLK1, PLXNB1, PML, PNPT1, POLK, POR, PPARD, PPIF, PPP1R12A, PPP2R1A, PRDM2, PRDX2, PRKAR1A, PRKCA, PRKD3, PRMT5, PRP4K, PSEN1, PSMA4, PSMC2, PSMD4, PTCH1, PTMA, PTP4A3, PTPN1, PTPN6, PTPRF, PTPRG, PTPRU, PTTG1, PXN, RABL6, RAC1, RAD21, RAD51, RALA, RAN, RAP1GAP, RAPGEF2, RASSF1, RASSF3, RBBP6, RBCK1, RBL1, RBL2, RBM5, REST, RFC3, RGL2, RHOA, RHOB, RHOBTB2, RHOC, RICTOR, RIGI, RIPK1, RMI1, RNF126, RNF14, RNF144A, RNF2, RNF5, RPS14, RPS6KA1, RPTOR, RRM1, RRM2, RTKN, S100A10, S100A4, S100A6, SBDS, SCARB1, SCD, SEC61G, SEL1L, SEMA6B, SENP1, SEPTIN9, SERPINE1, SERPINF1, SETDB1, SFN, SGK1, SHC1, SIRT1, SIRT2, SIRT7, SKI, SKP2, SLC12A4, SLC16A1, SLC19A1, SLC25A42, SLC26A2, SLC2A1, SLC39A6, SLC3A2, SLC43A1, SLC7A5, SMAD1, SMAD3, SMAD4, SMAD5, SMAD7, SMARCB1, SMARCE1, SMC1A, SMOX, SNIP1, SNRK, SOX4, SP1, SP110, SPARC, SPHK2, SPTAN1, SRC, SRM, SRSF1, SRSF2, SRSF5, SS18, STAG2, STAT1, STAT2, STAT3, STAT5B, STK11, STK38, STK38L, STK4, STUB1, SUFU, SUMO2, SUMO3, SUV39H1, SUZ12, TAB3, TADA3, TAF7, TAGLN2, TARDBP, TBX3, TCF12, TCF3, TCF7L2, TCP1, TERF1, TES, TFRC, TGFBR1, TGFBR2, TGFBR3, TGM2, THBS1, TIMP2, TNFAIP8, TNFRSF10A, TNFRSF10B, TNFRSF1A, TNKS2, TNS2, TNS4, TOP3A, TOPBP1, TPX2, TRA2A, TRIB3, TRIM28, TRIM35, TRPM7, TSC1, TSPYL2, TTLL4, TUBB, TUSC2, TXN, TYMS, UBA6, UBE2C, UBE2D3, UBE2I, UBE2J2, UGCG, USP12, UXT, VMP1, VPS28, WDR12, WDR48, WRN, WWTR1, XBP1, XRCC5, XRCC6, YAP1, YBX1, YEATS4, ZFAND3, ZMIZ1, ZMIZ2, ZNF282, ZNF451

Column: oncotarget-08-111866-s003.xlsx-hep_invasion-ID
Caption: (cancer over primary) which are involved in cancer and invasiveness and reverses these differences (**Supplementary Table 6**)
Genes (243): ABI1, ABLIM1, ADAM17, ADAM9, ADI1, AFDN, AGO2, AGR2, AGT, ALCAM, ALKBH3, APEX1, APP, ARHGDIA, ARRDC3, ASAP1, ATF1, ATF3, AURKA, AXL, B4GAT1, BCAR1, BCAR3, BMPR2, BSG, CAMK2G, CAPNS1, CARD10, CASP3, CAT, CBL, CBX5, CCDC88A, CCNA2, CD151, CD9, CDC42, CDC42BPA, CDC42BPB, CDH1, CDK5, CDKN1A, CDKN1B, CLDN4, COL18A1, CREB3, CSE1L, CTNNAL1, CTNNBIP1, CTSB, CTSD, CTTN, DDB2, DICER1, DNAJB6, DNMT3B, DOCK1, DPP4, EFNA1, EGFR, EGR1, EIF3A, ENAH, EPAS1, EPHA2, EPHB4, EPS8, ERBB2, ERBB3, ETS2, ETV4, ETV5, EZR, FAF1, FAS, FAT1, FGFR1, FGFR4, FH, FHL2, FNBP1L, FOSL1, FOXP1, FURIN, FUT8, GAB2, GALNT2, GIPC1, GIT1, GNAS, GOLPH3, GSK3B, HAX1, HDGF, HIF1A, HIPK2, HMGA1, HMGB1, HNRNPAB, HPN, HSP90AA1, ID1, IGF1R, IGF2, IGFBP2, IL32, IQGAP1, ITGAV, ITGB1, ITGB4, JUN, JUNB, JUND, KDM4B, KDM5A, KDM6B, KRAS, KRT8, LAMA5, LGALS3, LIMA1, LIMK1, LIMK2, LRIG1, LRP1, LRP5, MAGI1, MAP2K2, MAP3K20, MAP4K4, MAPK1, MAPK12, MAPK8, MBD2, MCAM, MET, MGAT5, MINK1, MMP14, MST1, MTOR, MYC, NCOA3, NCOR1, NDRG1, NDRG2, NF1, NFAT5, NFKBIA, NHERF1, NME1, NOTCH2, NSD2, PA2G4, PAK4, PALLD, PCSK6, PDCD4, PDLIM1, PEBP1, PHB1, PIK3CA, PKM, PLCG1, PLXNB1, PPIF, PRKAA1, PRKCA, PSMD10, PTGES3, PTP4A3, PTPN1, PTTG1, PXN, RAB11FIP1, RAB5A, RAC1, RALA, RAP1A, RAP1GAP, RASA1, RBFOX2, RHOA, RHOC, RIGI, RNF144A, ROCK1, RPS6KA1, RRM2, S100A10, S100A4, S100A6, SATB2, SDC4, SEL1L, SENP1, SEPTIN9, SERPINA1, SERPINE2, SETDB1, SH3GLB2, SKP2, SLC12A4, SLC12A6, SLC2A1, SMAD3, SMAD4, SMAD7, SOX4, SP1, SP100, SPARC, SQSTM1, SRC, SRRM1, STAT3, STK11, STK38L, STX4, SUZ12, TAGLN, TAGLN2, TCF12, TCIRG1, TFAP4, TGFBI, TGFBR2, TGFBR3, THAP11, TIMP1, TIMP2, TJP1, TMSB10, TNS4, TOX4, VCP, VEGFB, VRK2, WASF2, WBP1L, WWTR1, YAP1, ZNF652

Column: oncotarget-08-111866-s003.xlsx-hep_invasion-Genes_in_dataset
Caption: (cancer over primary) which are involved in cancer and invasiveness and reverses these differences (**Supplementary Table 6**)
Genes (242): ABI1, ABLIM1, ADAM17, ADAM9, ADI1, AFDN, AGO2, AGR2, AGT, ALCAM, ALKBH3, APEX1, APP, ARHGDIA, ARRDC3, ASAP1, ATF1, ATF3, AURKA, AXL, B4GAT1, BCAR1, BCAR3, BMPR2, BSG, CAMK2G, CAPNS1, CARD10, CASP3, CAT, CBL, CBX5, CCDC88A, CCNA2, CD151, CD9, CDC42, CDC42BPA, CDC42BPB, CDH1, CDK5, CDKN1A, CDKN1B, CLDN4, COL18A1, CREB3, CSE1L, CTNNAL1, CTNNBIP1, CTSB, CTSD, CTTN, DDB2, DICER1, DNAJB6, DNMT3B, DOCK1, DPP4, EFNA1, EGFR, EGR1, EIF3A, ENAH, EPAS1, EPHA2, EPHB4, EPS8, ERBB2, ERBB3, ETS2, ETV4, ETV5, EZR, FAF1, FAS, FAT1, FGFR1, FGFR4, FH, FHL2, FNBP1L, FOSL1, FOXP1, FURIN, FUT8, GAB2, GALNT2, GIPC1, GIT1, GNAS, GOLPH3, GSK3B, HAX1, HDGF, HIF1A, HIPK2, HMGA1, HMGB1, HNRNPAB, HPN, HSP90AA1, ID1, IGF1R, IGF2, IGFBP2, IL32, IQGAP1, ITGAV, ITGB1, ITGB4, JUN, JUNB, JUND, KDM4B, KDM5A, KDM6B, KRAS, KRT8, LAMA5, LGALS3, LIMA1, LIMK1, LIMK2, LRIG1, LRP1, LRP5, MAGI1, MAP2K2, MAP3K20, MAP4K4, MAPK1, MAPK12, MAPK8, MBD2, MCAM, MET, MGAT5, MINK1, MMP14, MST1, MTOR, MYC, NCOA3, NCOR1, NDRG1, NDRG2, NF1, NFAT5, NFKBIA, NHERF1, NME1, NOTCH2, NSD2, PA2G4, PAK4, PALLD, PCSK6, PDCD4, PDLIM1, PEBP1, PHB1, PIK3CA, PKM, PLCG1, PLXNB1, PPIF, PRKAA1, PRKCA, PSMD10, PTGES3, PTP4A3, PTPN1, PTTG1, PXN, RAB11FIP1, RAB5A, RAC1, RALA, RAP1A, RAP1GAP, RASA1, RBFOX2, RHOA, RHOC, RIGI, RNF144A, ROCK1, RPS6KA1, RRM2, S100A10, S100A4, S100A6, SATB2, SDC4, SEL1L, SENP1, SEPTIN9, SERPINA1, SERPINE2, SETDB1, SH3GLB2, SKP2, SLC12A4, SLC12A6, SLC2A1, SMAD3, SMAD4, SMAD7, SOX4, SP1, SP100, SPARC, SQSTM1, SRC, SRRM1, STAT3, STK11, STK38L, STX4, SUZ12, TAGLN, TAGLN2, TCF12, TCIRG1, TFAP4, TGFBI, TGFBR2, TGFBR3, THAP11, TIMP1, TIMP2, TJP1, TNS4, TOX4, VCP, VEGFB, VRK2, WASF2, WBP1L, WWTR1, YAP1, ZNF652
